Paper: PMC11479433
Source: Rummagene, which extracts columns of genes from supplementary tables. Genes are given as human symbols even where the study used another organism, and not in the table's order.

Column: cm9-137-2415-s001.docx-0-M1_macrophages
Genes (23): AKT1, CXCL11, IL1B, CXCL8, MMP9, IL12A, IRF5, IRF1, IL23A, IFNG, IL6, KLF4, CD80, CXCL9, IDO1, CCL5, CCL18, KYNU, PTX3, CD86, IL12B, TNF, CXCL10

Column: cm9-137-2415-s001.docx-0-M2_macrophages
Genes (33): CD163, ADORA3, PTEN, ID3, CCL13, MRC1, AKT2, RGS1, KLF6, MMP1, ALOX5AP, TG, SOCS1, CCL17, CSF1R, SOCS3, STAB1, F13A1, IRF4, IL4R, TGFBR2, CD200R1, FN1, CCL18, IL17RB, GATA3, TGFB1, FCGR3A, TGM2, MARCO, MMP12, ALOX15, CCL4

Column: cm9-137-2415-s001.docx-1-Antibody_name
Genes (11): CD74, ST3GAL1, TOP2A, COL1A1, SPP1, MUC5AC, AQP5, CD14, EREG, C1QA, CD68
